Paper: PMC11611954
Source: Rummagene, which extracts columns of genes from supplementary tables. Genes are given as human symbols even where the study used another organism, and not in the table's order.

Column: 43032_2024_Article_1715.nxml-Table_3-Target
Genes (10): CDH2, CXCL8, IGFBP1, IL1B, MMP10, MMP11, MMP3, MMP7, PAEP, VCAN

Column: 43032_2024_1715_MOESM1_ESM.docx-0-Target
Genes (10): CHD2, CXCL8, IGFBP1, IL1B, MMP10, MMP11, MMP3, MMP7, PAEP, VCAN
